Gene lists read by software from the paper's tables and supplementary files (Rummagene). Names were converted to human gene symbols, whatever the organism studied; row order is not kept.

Genes (9): APOC1, HNF1A, BCO1, MTHFR, TCF7L2, SLC23A1, COMT, GSTP1, ZBED3
Column: nutrients-17-02036.nxml-Table_2-SNP_Name; nutrients-17-02036.nxml-Table_5-SNP_Name

Paper: PMC12195900
